Paper: PMC12836551
Gene lists read by software from the paper's tables and supplementary files (Rummagene). Names were converted to human gene symbols, whatever the organism studied; row order is not kept.

Column: main.nxml-Table_1-Target
Genes (8): FOLR1, GUCY2C, TF, GPC3, TACSTD2, EGFR, CD276, CEACAM5
